Paper: PMC10940091
Gene lists read by software from the paper's tables and supplementary files (Rummagene). Names were converted to human gene symbols, whatever the organism studied; row order is not kept.

Column: jci-134-171166-s070.pdf-0-Gene
Genes (13): GCLC, GCLM, GPX2, GPX4, GSTP1, KEAP1, NFE2L2, NQO1, SLC3A2, SLC7A11, SRXN1, TXNRD1, ZMYND8

Column: jci-134-171166-s072.xlsx-Figure_6C-Figure_6C; jci-134-171166-s072.xlsx-Figure_6E-Figure_6E; jci-134-171166-s072.xlsx-Figure_6F-Figure_6F; jci-134-171166-s072.xlsx-Supplemental_Figure_6A-Supplemental_Figure_6A; jci-134-171166-s072.xlsx-Supplemental_Figure_6C-Supplemental_Figure_6C; and 3 more
Genes (10): GCLC, GCLM, GPX2, GPX4, GSTP1, NQO1, SLC3A2, SLC7A11, SRXN1, TXNRD1

Column: jci-134-171166-s072.xlsx-Supplemental_Figure_6B-Supplemental_Figure_6B
Genes (9): GCLC, GPX2, GPX4, GSTP1, NQO1, SLC3A2, SLC7A11, SRXN1, TXNRD1
